Paper: PMC7828567
Source: Rummagene, which extracts columns of genes from supplementary tables. Genes are given as human symbols even where the study used another organism, and not in the table's order.

Column: antioxidants-10-00104.nxml--HL
Caption: results showed that several antioxidant genes are upregulated in HL and DLBCL patient samples (**Table 2**)  Lymphoma cells have up-regulated antioxidant gene expression. mRNA expression in Hodgkin’s lymphoma (HL) and diffuse large B-cell lymphoma (DLBCL) patient samples compared to healthy cells using the Brune lymphoma dataset in Oncomine database [40]. Data was analysed by t-test. n = 67Gene NameTXN *TXN2TXNRD1TXNRD2TXNRD3TXNIPGPX1 *GPX2GPX3GPX4 *GPX5GPX7GLRXGLRX2 *GLRX3 *GLRX5GSRNRE2L2
Genes (13): GLRX, GPX7, GPX2, TXN2, TXNRD1, GLRX3, TXNRD3, GPX5, TXNRD2, GPX3, GSR, TXNIP, GLRX5

Column: antioxidants-10-00104.nxml--Unnamed_3
Genes (12): GPX2, GPX3, TXNIP, GSR, TXNRD3, GLRX5, GPX5, GLRX, TXNRD1, TXNRD2, GPX7, TXN2
